Paper: PMC12008508 (part 3 of 3)
Gene lists read by software from the paper's tables and supplementary files (Rummagene). Names were converted to human gene symbols, whatever the organism studied; row order is not kept.

Column: bi-15-30510-s003.xlsx-TCGA-up
Genes (494): BHLHA15, SLC43A1, CORO2A, NME2, TACSTD2, C1orf116, ABHD2, SLIT1, C2orf72, LAMP2, ADM2, MB, PPM1H, PRR36, TMED2, KDELR2, MMP7, H4C11, SEZ6L2, IQANK1, TUBB2A, SERPINA11, RTN1, MRPL17, TUBB4B, BRI3BP, LFNG, H2BC12L, TM7SF2, SCD, PCSK6, MMP10, CDC20, SPDEF, SMIM22, CCDC47, TRIB3, CCL18, NAALADL2, RNF157, NAAA, ELOVL7, LRIG1, SLC9A2, DHDH, PSAT1, SMIM14, B3GAT1, PPIB, PIGY, SAPCD2, SMKR1, H2AC25, SRPRB, LCLAT1, TMEM254, SAMD13, BMPR1B, SLC25A10, JPT1, GDPD1, COLEC12, DHRS7, NEK5, BAMBI, PLPP6, HMGB3, SEL1L, ACSM3, EEF2, SLC2A12, SPOCK1, NUP210, TRIB1, ZP3, LRBA, ILDR1, HSPE1-MOB4, ENPP5, OR51E2, H2BC12, CBS, PEX10, SBK1, C1orf53, FAM117B, RDH11, CAMK2B, PCCB, H3C10, MMP9, PKIB, CENPF, RPL41, DNASE2B, FFAR2, ARL6IP1, TRIM36, FAM3B, SLC35E1, SMCO4, TUSC3, HPN, FASN, MICOS10-NBL1, ACLY, SC5D, SLC12A2, KCNJ11, NETO2, APOE, HOXB13, SDHAF3, MATK, FUCA1, SPTBN2, HACD2, DOP1B, GFPT1, DSC2, OCIAD2, SLC9A7, GNE, TMEM150C, PRDX4, PLA2G7, GALNT7, SEC23B, GGT1, ZBTB42, SH3RF1, RPL39, CHMP4C, RAB39B, NECTIN3, UTRN, LYZ, NSMCE1, TPX2, STX19, ALDH1A3, NCAPD3, PAFAH1B3, ATP2C1, BOLA2B, ENTPD5, RPL36, KRT8, MYBL2, GDF15, KRT18, RPN2, FBXO25, C2, SMS, MARVELD2, KDELR3, HACD3, NPY4R, ARFGEF3, ZWINT, EIF2AK1, NXPH4, SOWAHB, TRPM8, GCNT1, ABCC4, SLC30A4, CDH1, YWHAE, FGF13, SOX4, ACSL3, TMEM33, TK1, CXCL14, FOXRED2, UAP1, MANEAL, PCLAF, MAL2, NKX3-1, SYNGR2, SLC35F2, OR51E1, WWC1, KLK3, CREB3L4, NLN, PLA2G2A, PMEPA1, HOXC4, STEAP2, GLO1, SRD5A3, BIK, TMEFF2, UBE2C, MTHFS, RAB3D, DEGS1, THBS4, KLK4, TPD52, CYP2J2, EPB41L4B, MAP2K6, TLCD1, RGS10, TGM3, TSPAN13, TMEM238, ANKRD22, KLK12, BEND4, SLC45A3, CST2, GSTZ1, H2AC17, RPL17-C18orf32, UBD, F2RL1, PDIA3, SSR1, RAP1GAP, SLC19A1, RRM2, H4C8, FOXA1, MAZ, MS4A8, PABPC1L2B, NKAIN1, TOP2A, TMEM97, PRAC2, CHIT1, MAP7, FAM3D, SFTPA2, NWD1, ACACA, GMDS, DHCR24, STT3A, ZDHHC9, SLC4A4, UQCC3, OCLN, CALR, SLC13A3, BCAM, OLA1, SLC26A2, P4HB, ADPRHL1, PRAC1, TSPAN8, OAS2, DPP4, OR51C1, PKMYT1, FEV, ASPHD1, FOSB, TMC5, ADRB1, GJB1, PDIA6, UGDH, LUC7L2, COL10A1, LRRC8E, PAICS, CLDN4, ZMPSTE24, SIM2, DNAH5, AGR3, ACSM1, ADAM10, CRB3, ERP29, AGR2, TMEM125, NPY, KCNN2, CENPM, TMEM45B, LRP11, TRPM4, TMEM87B, CDC50B, SLC39A7, MYO6, GPR160, NDUFC2, FBP1, TDRD1, PTPRN2, MBOAT2, EMB, SLC6A11, TMEM135, SEL1L3, LENG9, RHPN2, RPL22L1, TMED10, CRISP3, ATP6V1G1, LSR, INSM1, ST6GALNAC1, PYCR1, F5, GABRG3, NUCB2, EPHA10, ELL3, TMTC4, BTD, PIGM, SERINC5, SPON2, IQGAP2, TMEM132A, PRR15L, RAMACL, G3BP2, PDLIM5, FNDC10, DDAH1, SPATA32, CCNB1, CXCL11, SLC27A2, VSTM2L, RAB3B, ZNF350, ST14, TOX3, ERGIC1, STEAP1, CLDN3, CLCN3, ALCAM, REPS2, AP1M2, ELAPOR1, CGREF1, BPIFB2, PPP1R14B, ALG14, PDIA5, SLC44A4, FAM174B, SEC14L2, PHGR1, PPP1R1B, TRIQK, ICAM3, EPCAM, FOXD1, ATP6AP1, LYPLA1, HK2, GGCT, COXFA4L3, PABPC1, SPINT2, TMPRSS2, PODXL2, MSL3B, PCDHB2, H2AJ, MACIR, DSP, PPP3CA, SLC12A8, LMNB1, CLGN, LUZP2, TMCO1, COMP, SEC11C, ADRB2, CLDN7, CERS4, MGST2, AP1S1, CANX, ELOVL2, ALDH6A1, TFF3, PRSS8, CAMKK2, AMACR, OTX1, GAL, SAMD5, BIRC5, CD24, TM9SF3, SDK1, MESP1, ALDH3B2, HOXC6, CMTM4, FABP5, ATP6V0E2, PIGR, RAB11A, DLX1, MPC2, PAPSS1, KLK15, SND1, CADM1, LRRN1, FOLH1, NPM1, CLDN8, COL9A2, UBE2N, CXCL9, C9orf152, RAB17, CDS1, ZBTB10, SLC17A5, NME1, ARF6, SLC35A3, PTRHD1, TSPAN1, TMED9, FAM222A, MARCKSL1, TMEM87A, CTNND2, GABRB3, GLYATL1, GNPNAT1, CREB3L1, MIPEP, CANT1, DBNDD1, H2AC19, PPM1E, SMPDL3B, TMEM192, PLA2G12A, GALNT1, ECHS1, TWIST1, SIL1, NUDT4B, LCP1, APOC1, RAC3, SMIM31, RAB3IP, NALF2, MAGED1, AQP11, MCCC2, TM9SF2, ARHGEF26, TMSB15A, HSPA5, PLA1A, SOAT1, TMEM256, APOF, PDIA4, STEAP4, SLC39A6, CYP39A1, RPN1, GOLM1, DHCR7, AGA, GALNT3, ENDOD1, CNTNAP2, APLP2, NUDT8, DSG2, TMED3, ZNF217, CYB5A, IDH1, CXCL10

Column: bi-15-30510-s003.xlsx-String_BPH-node1
Genes (8): ADAMTS1, CTRB1, DPP4, PIGR, MMP7, NPY, COL18A1, CD24

Column: bi-15-30510-s003.xlsx-String_BPH-node2
Genes (10): RAB3B, NPY, PLA2G2A, COL18A1, DPP4, MMP7, PIGR, PPP1R1B, GALNT3, NAALAD2

Column: bi-15-30510-s003.xlsx-String_MET-node1
Genes (176): CUX1, CRMP1, H2BC5, BEST1, RBP1, EME2, ARHGAP33, SYNGAP1, STX1A, DBF4B, DPYSL3, ALDH1A3, HOXB2, FADS3, BTD, COMP, SCNN1G, HBB, MMP7, ADAM10, STEAP1, BCL6, PHLDB1, CREB3L4, ADGRB2, CDKN1C, MST1R, KCNIP3, H2AJ, SAMD14, FYN, SC5D, SLC45A3, CPAP, DEGS1, PMFBP1, ARHGEF2, RDH11, AGA, EMB, S100A8, TTC14, B4GALNT1, LYZ, LCP1, ERRFI1, SMIM14, DNHD1, CPT1C, ADGRB1, ACHE, TNFRSF25, GGA2, SLC12A2, NPPA, SCNN1B, ADAMTS2, FBP1, HOXB13, DOC2A, AGPAT4, GLDN, DSC2, CEL, ABCC4, CHRD, CACNB1, ESAM, ROBO4, BMPR1B, DNAH1, EPOR, BEGAIN, RARG, DOCK6, CCDC88A, NDRG4, ASXL1, SLC26A2, CLDN15, DHDH, CPLX1, SLC44A4, ACAP3, LYVE1, MUC4, NADSYN1, CCL23, SCD, SLC39A6, CDHR1, KIAA0513, EZH1, NKX3-1, IL33R, ANKRD36, CCDC14, DNM1, PIEZO2, KLK4, ENG, COL1A1, ENO2, DONSON, CXCL11, SLC4A11, SCNN1D, DLC1, IDH1, FABP4, COL18A1, AGR2, FGFR1, MYL3, EGFL7, FLCN, SEC31B, ACKR3, ENO3, MIB2, LUC7L3, NFASC, C1orf116, SLC4A4, RTEL1, GALNT15, FGFR4, DLL1, FOSB, CCDC93, SLC12A4, FLT4, SLC30A4, PNMT, CFAP91, NRXN3, ATP2C1, DPP4, HOXB3, SPAG8, ACSM3, NUMBL, SPDEF, SRRM2, NOD1, L1CAM, KNTC1, BMP1, PIDD1, GDPD3, LPCAT4, CYP39A1, PMEPA1, SHANK3, ADRB2, PLXNA2, TENT4A, NPY, ELOVL7, GLO1, GSDMB, LRRC4B, BRSK1, ACSL3, DDX11, MAP1A, NLRP1, HDAC6, MAP1B, KLK3, HCN3, KLHL17, SCNN1A, KCNIP2, CDH1, CCN4

Column: bi-15-30510-s003.xlsx-String_MET-node2
Genes (178): SHANK3, XRCC3, GDPD3, HOXD4, ESAM, SLC45A2, CEL, SLCO4A1, CHRD, SOX18, NLRP1, LPIN3, KIRREL1, NFASC, SRRM2, ENG, SCNN1D, TUB, SEC61A2, STX1A, OAS2, NOD1, TMPRSS2, SLC9A2, LRP4, MUC4, CDH1, TPCN1, SLC39A6, IL33R, WWC1, MIB2, HBB, PHF19, SLC45A3, KCNIP2, FADS3, YJEFN3, ULK1, LRRC32, H2AJ, MMP7, STEAP4, KCNN2, DNM1, SLC26A2, STEAP2, USP2, CDC25B, MZF1, TSPAN1, PNMT, FGFR1, MAP1B, LPCAT4, LCP1, SPRR3, LYZ, FGFR4, SPAG8, TNXB, FBP1, CFAP91, AGPAT4, MAPK7, DPYSL3, GPR162, GJC1, PLA2G2A, COMP, RARG, EXD3, STAG3, PIDD1, CXCL11, IDH1, ATP2C1, PLA1A, SEMA3B, UBXN11, BMP1, EZH1, SCD, UGDH, ZFC3H1, PMEPA1, ANKRD36B, PLXNA2, SYNGAP1, SLC12A2, TTC14, TMEM135, NCAPD3, FABP4, SLC2A9, FOSB, IGFBP5, USHBP1, L1CAM, RDH11, CPT1C, PGF, SC5D, COL1A1, PLIN5, HOXB2, AKAP12, PPP1R12C, NKX3-1, ROBO4, PRDM8, H2BC5, NPY, STAB1, TRAF5, FLT4, TMEFF2, CXCL17, ITIH4, LYVE1, S100A8, RBM33, ENO3, EGFL7, SLC25A29, CDHR1, KNTC1, NPPA, PDLIM5, TRPM8, VWCE, TACSTD2, PCCB, SAMD5, COL18A1, DPP4, CDH24, ARHGEF2, CUX1, POMC, FYN, SLC4A4, BMPR1B, CCN4, DONSON, NRXN3, SPPL2B, TTC21A, DLL1, MST1R, KCNIP3, HDAC6, NUMBL, C9orf152, FUCA1, RTEL1, SOAT1, SCNN1A, DSC2, PIEZO2, SCNN1B, DNHD1, SPDEF, HOXB3, WDR90, RBP1, RHBDF1, S100A9, STEAP1, KLK3, SLC12A4, MYL3, SCNN1G, CLPS, SV2A, COL27A1, SEMA6D, KIFC2

Column: bi-15-30510-s003.xlsx-String_BR-node1
Genes (20): PRAC1, COL18A1, COL1A1, PDGFRB, ADD3, AGR3, AEBP1, TGFB3, COL5A1, PAFAH1B3, FFAR2, GCNT1, AGR2, ACSM3, COL5A2, FOSB, GDF15, BCL6, NPY, MFAP4

Column: bi-15-30510-s003.xlsx-String_BR-node2
Genes (21): PLA2G2A, COL1A1, PPP1R1B, PRAC2, COL5A2, AGR3, PDGFRB, TMEFF2, ADHFE1, LCP1, ST6GALNAC1, OR51E1, ADD3, COL5A1, MFAP4, TIMP2, TGFB3, TFF3, PRDX4, PTPRN2, NPY

Column: bi-15-30510-s004.xlsx-LOCAL_pathways-Unnamed_8
Genes (5): CA3, SLC45A3, TNNC1, MYL2, S100A8

Column: bi-15-30510-s004.xlsx-GO_term_LA-Unnamed_8; bi-15-30510-s004.xlsx-LA_pathways-Unnamed_8
Genes (12): SCNN1A, AKR1C1, ST14, MUC12, SPINT1, UCKL1, L1CAM, SLC6A11, DNAH1, SOX10, ARHGAP27, SPG7
